Paper: PMC6604878
Source: Rummagene, which extracts columns of genes from supplementary tables. Genes are given as human symbols even where the study used another organism, and not in the table's order.

Column: mmc4.docx-0-Genes
Caption: scores were found to be directly interacted with miR-200b in malignant events of RCC (**Table S4**)  Table S4Venn - Screening the targets of miR-200b from three miRNA database websites (miRanda, TargetScan and miRTarBase) using TCGA KIRC dataset analyzing
Genes (32): AP1S2 CCNJ CDK17 CHRDL1 CSNK1G3 DNAJB5 ELAVL2 EPS8 ERRFI1 FN1 GPM6A INTS8 LAMA4 LBR LRP1B MARCKS MCFD2 MSN NOVA1 NR5A2 RAP1B RECK SEC23A SESN1 SYNJ1 TFAP2A VASH2 WIPF1 ZEB1 ZEB2 ZFPM2 ZNF532
